Paper: PMC4307976
Gene lists read by software from the paper's tables and supplementary files (Rummagene). Names were converted to human gene symbols, whatever the organism studied; row order is not kept.

Column: pgen.1004876.s006.docx-0-Locus
Caption: non-synonymous changes associated with FG levels at exome-wide significance, two low-frequency and ten common (**S3 Table**)  Coding variants achieving exome-wide significant association with FG and FI levels in single-variant analysis.MAF: minor allele frequency. β^: regression coefficient estimates. SE: standard error. N: number of samples analyzed. I2: heterogeneity measure in %. P_het: P-value for Cochran’s Q statistic. aSample-size weighted average minor allele frequency percentage across all studies.(DOCX)  Click here for additional data file
Genes (9): PPARG, TOP1, RREB1, SLC30A8, GCKR, COBLL1, PCSK1, GLP1R, URB2

Column: pgen.1004876.s006.docx-0-Gene
Genes (13): SLC30A8, COBLL1, SLC5A6, PCSK1, G6PC2, GLP1R, PPARG, RREB1, GCKR, GPN1, SPATA31H1, URB2, ZHX3

Column: pgen.1004876.s009.docx-0-Unnamed_0
Caption: multiple annotation algorithms, p.Val219Leu was not included in any of the gene-based variant masks (**S6 Table**)  FG single-variant association results of the rare and low-frequency G6PC2 coding variants included in the gene-based tests based on unrelated samples.MAF: minor allele frequency; Allele counts: Minor allele counts. aAlleles are aligned to the forward strand of NCBI Build 37. bSample-size weighted average minor allele frequency percentage across all studies. P values are obtained with derived inverse normalized residuals of mmol/L of fasting glucose after adjustment for age, sex, and BMI. Direction of effect is aligned to the minor allele.(DOCX)  Click here for additional data file
Genes (7): SLC30A8, GLP1R, TOP1, GCKR, PCSK1, PPARG, COBLL1

Column: pgen.1004876.s007.docx-0-Gene
Caption: the threonine substitution is predicted to be “possibly damaging” by in silico mutation analysis (**S4 Table**)  In silico predictions of the impact of the non-synonymous changes on protein function and the evolutionary conservation of variants.GERP: Genomic Evolutionary Rate Profiling(DOCX)  Click here for additional data file
Genes (6): PCSK1, G6PC2, ZHX3, RREB1, GLP1R, URB2
